Paper: PMC7592533
Source: Rummagene, which extracts columns of genes from supplementary tables. Genes are given as human symbols even where the study used another organism, and not in the table's order.

Column: 12894_2020_Article_738.nxml--Gene
Caption: biology, we directly tested if common NEPC biomarkers and drivers from the literature (Table **2**)  Known genomic drivers of NEPCRB1PTENCHD1TP53BRCA2ARSPOPTMC8FOXA1LTBP1CRY1BRAFMYCERGAURKAE2F1ATRMTOREZH2PEG10
Genes (20): SPOP, FOXA1, AR, BRCA2, E2F1, EZH2, ERG, PTEN, ATR, TMC8, CRY1, LTBP1, TP53, MYC, CHD1, AURKA, PEG10, MTOR, BRAF, RB1
